Source: Rummagene, which extracts columns of genes from supplementary tables. Genes are given as human symbols even where the study used another organism, and not in the table's order.

Genes (236): OR4X2, GDPD4, ANGPT4, MC5R, TATDN3, DHRS11, FAM114A1, CCDC97, ALLC, LTAP1, CCDC106, C1orf50, SCML4, OR2Y1, ITGB5, PFAS, TSACC, TUBAL3, FCSK, ZNF544, PCSK2, NAGK, ST6GAL2, H1-2, MED25, ATP1A4, BUD13, USP54, VPS13B, RFX2, TAS1R3, ANXA9, KLK15, EXPH5, TDRD6, PCDHB7, GPR142, TXNDC16, CCDC18, EDC4, SLC22A16, MAN2B2, TGM7, CXCL1, UIMC1, FDFT1, AQP8, TSEN54, NUP205, SYCP1, DNAAF4, DEUP1, KIRREL1, PPFIBP2, LIG1, VSX1, TECPR2, CEP68, MFHAS1, PTPN13, PARP4, TMCO2, MROH9, SYMPK, SIDT1, TEKT5, GPR179, ALPK1, NUMA1, DNAH8, PKDCC, TMEM131L, AGRN, SLC2A7, ALDH16A1, MFGE8, ZNF550, BLOC1S3, STAT6, NDUFA9, NBAS, FUT8, ACSM3, ITCH, CCDC116, RRP8, DMKN, TAS2R19, EWSR1, EGFLAM, VCL, DOK4, PCARE, POLQ, BAAT, C20orf144, EPS8L2, ANO10, ATAD3C, SLC27A5, ADAM18, OR1N1, R3HCC1, PGLYRP1, PSG1, FASN, MELK, MATN2, PRDM2, YTHDC2, PADI4, RAMP3, TBC1D9B, MYO3B, RTKN2, CPED1, SLC4A4, ARAP3, CELSR3, NCEH1, TCOF1, CYP4A22, TMEM222, TJP2, EXOSC3, OSCAR, IRAK4, MGA, BARD1, NDRG1, PALB2, BRICD5, BRCA1, OR51I2, TTN, RD3, PRTG, NLRP11, MPDZ, MTMR11, GUCA1A, PNPLA7, OR8S1, OR5AS1, PCDHB5, ZC3H6, SLC37A1, TATDN1, WFS1, QRICH2, LMCD1, GLI2, MX2, DNPEP, GALNT8, MPP2, PGAM2, SHROOM3, P2RX7, SLC5A4, RAPGEF3, MAP1A, RIPOR3, TPST2, DGKG, C10orf120, CEP162, KRTAP4-4, IGHMBP2, CLDN3, OR3A1, TNNI1, PTK7, EPB41L5, FABP9, PIEZO2, FGFRL1, MRPS27, ZNF721, CAPS, ZNF280D, TEX19, MUC16, PIK3C2B, MYCBPAP, PASK, PSMA8, KCNH7, TEX26, ECM1, PKD2L1, RNF207, NOD2, FLNC, DRAXIN, COL9A2, UTP20, MATN3, MYOF, TMEM132C, LENG8, XIRP2, MUC4, PPP1R12B, CMKLR2, GGT5, OR6N1, DUSP15, COL5A1, RALGPS1, PRDM9, GALM, ACE, DNAH12, MKKS, SERAC1, HES7, DSC3, CLCC1, TECTA, ZDHHC6, MUC5B, PCDHB4, ANKS4B, SFXN1, ACIN1, POR, MCM2, FHOD3, USP43, PRKAG3, ESYT1, IFNA10, TJP3, AP4B1, HYDIN
Column: 41398_2018_226_MOESM2_ESM.xlsx-Supplemental_Table_2-Gene_symbol
Caption: using MONSTER38 (see Supplemental Methods: EMMAX and MONSTER). Association rules, defined using the arules package3**9**  Supplemental tables

Genes (58): HGSNAT, PRODH, TJP2, PKLR, FFAR1, BAAT, SLC25A19, PPP1R3A, OGG1, ST3GAL5, CACNB4, GCDH, ALDOB, PDE11A, APOC3, GALT, BRAT1, MFN2, GDF3, BBS1, GBA1, XPC, FMO3, VPS13B, APOB, MKKS, POLG, CPOX, TMCO1, EVC, CBS, HNF1A, SLC26A4, SCNN1G, ZEB1, TIMM44, ADAMTS10, PCCB, NMNAT1, SERPINA10, ABCA3, ERCC4, KCNH2, SCN9A, PROKR2, PIEZO1, WDR11, SNTA1, PAH, DHODH, SCN5A, SLITRK6, DNAH5, TNNT1, DUOX2, ABCG8, SERPINA6, FLG
Column: 41398_2018_226_MOESM2_ESM.xlsx-Supplemental_Table_5-Gene
Caption: using MONSTER38 (see Supplemental Methods: EMMAX and MONSTER). Association rules, defined using the arules package3**9**  Supplemental tables

Genes (19): CACNB4, SCN5A, NTF4, WDR11, GDF3, BBS1, MKKS, ZEB1, PRODH, APOB, KCNH2, APOC3, SCNN1G, FMO3, CPOX, SCN9A, SERPINA3, PDE11A, PIEZO1
Column: 41398_2018_226_MOESM2_ESM.xlsx-Supplemental_Table_6-Gene
Caption: using MONSTER38 (see Supplemental Methods: EMMAX and MONSTER). Association rules, defined using the arules package3**9**  Supplemental tables

Genes (20): PRODH, SCN9A, SCNN1G, CACNB4, HNF1A, FMO3, BBS1, GDF3, CPOX, WDR11, KCNH2, PDE11A, SERPINA6, FFAR1, APOC3, APOB, MFN2, PIEZO1, MKKS, ZEB1
Column: 41398_2018_226_MOESM2_ESM.xlsx-Supplemental_Table_10-Gene_containing_disease_variant
Caption: using MONSTER38 (see Supplemental Methods: EMMAX and MONSTER). Association rules, defined using the arules package3**9**  Supplemental tables

Genes (6): TMPRSS4, TNN, IGLL1, GALNS, TCN2, TBXT
Column: 41398_2018_226_MOESM1_ESM.docx-3-Gene
Caption: variants were imputed in 394 individuals, of which 1,372,783 variants remained after QC (see **Supplemental Methods**)  Supplemental materials

Genes (16): ADAMTSL3, RNF224, FBXW12, CES5A, TNN, GALNS, SNIP1, ATG2B, COL4A3, KCNAB1, IGLL1, LOXHD1, CHRNA5, DEFB125, GRM7, TCN2
Column: 41398_2018_226_MOESM1_ESM.docx-4-Gene
Caption: variants were imputed in 394 individuals, of which 1,372,783 variants remained after QC (see **Supplemental Methods**)  Supplemental materials

Paper: PMC6185949
